Paper: PMC11307969
Source: Rummagene, which extracts columns of genes from supplementary tables. Genes are given as human symbols even where the study used another organism, and not in the table's order.

Column: mmc1.pdf-3-SIX2
Genes (26): ACSL1, AQP3, ASGR1, BMP5, CDKN2A, EHF, GABRG2, HEPACAM2, ID2, ISL1, LCORL, LEPR, MNX1, PHGR1, PIR, PRG4, PROX1, PSIP1, RBP4, SERPINA1, SLITRK6, SPTSSB, SST, THSD7A, VTN, ZKSCAN1

Column: mmc3.xlsx-Sheet1-Gene
Genes (99): B2M, CCL1, CCL11, CCL13, CCL14, CCL15, CCL16, CCL17, CCL19, CCL2, CCL20, CCL22, CCL23, CCL24, CCL26, CCL27, CCL3, CCL4, CCL5, CCL7, CCL8, CD3G, CD4, CD80, CD86, CD8A, CEACAM1, CLEC4G, CTLA4, CXCL10, CXCL11, CXCL12, CXCL13, CXCL8, CXCL9, FGL1, HLA-A, HLA-B, HLA-C, HLA-DMA, HLA-DMB, HLA-DOA, HLA-DOB, HLA-DPA1, HLA-DPB1, HLA-DQA1, HLA-DQA2, HLA-DQB1, HLA-DQB2, HLA-DQB3, HLA-DRA, HLA-DRB1, HLA-DRB3, HLA-DRB4, HLA-DRB5, HLA-E, HLA-F, HLA-G, HMGB1, IL10, IL11, IL13, IL15, IL16, IL18, IL19, IL2, IL20, IL21, IL22, IL24, IL25, IL26, IL27, IL3, IL31, IL32, IL33, IL34, IL37, IL4, IL5, IL6, IL7, IL9, LAG3, LGALS3, LGALS9, NECTIN2, PSMB8, PSMB9, PTDSS1, PTDSS2, PVR, TAP1, TAP2, TIGIT, TNFRSF14, XCL1
